Source: Rummagene, which extracts columns of genes from supplementary tables. Genes are given as human symbols even where the study used another organism, and not in the table's order.

Genes (745): CPS1 ZNF181 PCOLCE2 AHSG KCNMA1 KIN DIO2 ATP2B1 MTPN VPS18 VAPB DDAH1 MDH2 SKAP1 PYCR2 ANXA1 PSMD6 HNRNPU DNAJB1 NDUFB6 TKTL2 WDR45 SAR1A GHRHR ME3 CSRP1 AKAP6 COX5A PDCD6 SNRNP200 NQO1 CCT3 PRPF19 SLC25A1 EML5 TP53I11 ZC3H15 ATG14 HS2ST1 FLG HACL1 CELA1 POMGNT2 CSTF1 CASK CAD OXA1L ENO1 RRP9 EEF1D GOLGA3 CCS WARS1 DDB1 ABCA13 RBBP5 SERPINE2 AIMP1 RPS13 STIP1 AKR1B10 PITHD1 DNAJA3 NDUFB5 HMGB2 SCN4A SF3B3 NUP210 CCT8 MTHFD1 GEMIN5 CKB RPA2 USPL1 PDCD4 MRPL19 DDX6 VDAC1 CHCHD3 PRKDC CHMP1B VCL PSMC5 SNRPD2 GNG13 CCT6A YPEL4 PSMD2 HNRNPK CCDC170 ZC3HAV1 AXDND1 RPS3 KLHDC7B WDR1 AIFM1 DSG1 ROR1 SYNCRIP CBS SORCS3 RPL11 LAMP2 DPYSL5 RPS27 XRCC5 CSDE1 PALLD MOCOS EIF4G2 AARS1 ATP5MJ MAN1A1 VDAC2 RPL13 MICOS13 CAPZA2 PARP1 GART SLC16A1 UBE2K SVEP1 TXNRD1 UNG FKBP1A ANAPC13 TAGLN2 DBT PNLIP GOT2 USP14 TYMP TMEM230 GSR RPL12 SKIC8 ESD PSMD12 ZNF732 IMPDH1 MTCH1 MCCD1 HMOX1 PFN2 HNRNPA2B1 HUWE1 KEAP1 COX6C RB1CC1 RCC1 PIEZO2 PLAA SBDS BAG5 KIAA0753 PARP8 CAPZB NME3 NAP1L2 LRTM3 RAB3GAP1 CFAP45 DDX21 ADGRG2 ERICH3 CKAP4 PDLIM3 KIDINS220 MT-CO2 CLINT1 QARS1 LRPPRC EVC AP1B1 OR13C4 TFAM WDR18 DZIP1 C1QL3 FKBP4 RSU1 ROBO1 RPL5 S100A10 PDCD10 ZP3 AP1M1 S100A11 TOP2A SDHA CNTRL ANXA5 DECR1 P4HB RABL3 FN1 RPL10A PSMC3 ACADVL ATP5F1A NLE1 DSP PLRG1 PIN4 CHRNA9 SEC24C CSTB GTPBP4 CASP14 PSMD9 SNRPD1 HNRNPH3 REXO5 LAMC1 ATOX1 WIZ UQCRC1 SERPING1 CPT1A DYNC1H1 LANCL1 RPL24 NPM1 MATR3 AHSA1 RPL7 PIP CAP1 NDUFS3 TOMM70 DCLK1 CNP RCC2 KRT80 MCRS1 FTH1 RACK1 CTRC GBP6 SH3BGRL DARS1 SORD POLB MIB2 VCP KNTC1 ILF2 HSPA8 SEMA3B IL18 TRAPPC3 PSMD3 NDUFA7 UBA1 MCM3 VTN AP1G1 COPA KARS1 LRRC75A RPL7A FEN1 HSPA9 CYCS CARM1 DNAJA2 AGO4 EIF4G1 SDC1 ZYX GRK5 NDUFV3 FSCN1 ACOT13 LRRC59 NAXE HSPB1 PGAM5 SMTNL1 CALR H1-0 PSMC6 RPN2 PLEKHO2 UBASH3B KPNB1 PPL AFG3L2 MOV10 PPIF C1QBP ATP5F1B OLA1 LTF RPL21 ACP1 LMNB1 BLMH NDUFB3 ASCL4 PPIH MYOF CSE1L PDS5B PHIP PRKD3 ACTR2 PARK7 XPNPEP3 CBR4 CFAP69 KRT77 SLC75A1 DLD G3BP1 PPID DBI U2SURP MAP2 CMBL EIF6 CS TOP1 UQCRC2 AP3D1 UBR5 MGST3 ADA GAL3ST2 PFKP ARAP3 C3 FGD6 TSPO MITD1 PLEKHA6 KBTBD8 GSN SUPV3L1 TEFM SRP9 CPNE1 IMPDH2 GAPDH RPS8 TXNDC17 TRMT44 PMFBP1 SUPT16H HMGB3 YARS2 SUB1 KCTD18 SYCE1 RAPGEF5 XKR4 UPF1 PDXK RPS7 ARNT S100A9 DHX9 DNAJC7 FGF2 HMGN1 RPLP1 SEC13 TWF2 PRSS3 TTC3 VPS26B SEC31A DNAJB4 MYH8 PDPR ASXL1 ARHGEF2 FABP5 TNPO1 BAZ1B H4C16 PBRM1 STON2 AP2M1 PPIL1 SRPRB SHOC2 COPS4 CLIC1 PGD NDUFB7 GLUD1 FRG1 SEPTIN2 SKIC3 GABRG2 QPCTL RAN WDR12 MDH1 PPIE ESYT2 MOGS PSMC2 COPB1 STRAP VWA7 BLTP2 COTL1 EMC1 MYCBP2 TBL3 NDUFA8 NECAP1 NDUFV2 ACOX1 UBE2L3 ASH2L CARD11 RPL32 PSMD13 VASP NDUFS1 FASN RPL18A ABCE1 ACLY HSPBP1 F13B BAG1 SORCS2 DIP2B AHCY TRAP1 SOS1 COL1A1 UBQLN2 MRPL45 RELA EDF1 KRT1 PDZD7 ATP13A1 TWF1 HSPA5 RTEL1 CUL3 EIF3I AKR1B1 FERMT2 CC2D2A SERPINC1 APOOL ANKRD50 RPL6 SMCHD1 ANXA7 OR6F1 FLNB CKMT2 AGL PDIA4 POLD1 ECHS1 PDCD6IP NDUFB9 CANX FXYD3 PFN1 SYNE2 TPI1 ELL3 NFKB1 SUGT1 MCM2 RPS12 BRD1 CEP85 TKT ANXA3 LDHB DDX5 CSN2 FLNC FMO2 ETF1 PSMC1 S100A4 EIF2S1 SERPINA3 AP3M2 AP2A1 ANXA13 POLR1D MRPL2 PYCR1 CTNNBL1 IMMT NDUFV1 SLC3A2 CDK16 OPA1 SSB FIS1 PKP3 SMC4 SDCCAG8 PPIB APPL1 ABCF2 WDR48 PKP1 RGS14 CYC1 GPI SERPINB10 KLHL41 SERPINB12 PHF20 MCM7 SMC2 QTRT1 ALB FER NAA10 TGM1 FLG2 NMNAT1 PGLS TRPV4 TOP2B PAFAH1B1 TXNDC9 FAF1 TECR FNDC3A HNRNPD CDSN TIMM50 RAB5C S100A13 UFD1 VRK1 COL27A1 VDAC3 PSMD10 EEF1G KIF16B BLVRB LYZ TMCO1 CRAT DDT NDUFA6 MLEC TOP3B EGFR EXOG DNAJA1 LGALS1 SH2D3C ACP7 MTHFD1L ASS1 ANXA6 SERPINF2 PTPRF MSLN SSBP1 MRPL11 EML4 HCFC1 KPRP LETM1 NDUFA5 AGFG2 BAG2 PPP5C NUCLEOLIN DDX1 POLL PDLIM7 MICU1 POLR3B LGALS3 MYH9 COL18A1 COX4I1 POLG2 COL12A1 TLN1 RPA3 COPB2 MYH10 IBTK MTDH PSAP SART3 SRP14 RPS6 F2RL1 SNRPD3 PDLIM5 CSTA VPS29 RBBP6 TUFM SERPINA1 RPL23 CCT7 TTN FBN1 COL5A1 CTRL CHD4 DNAJC19 AZGP1 RC3H2 POLE2 CACYBP DLST CCDC9B ACAA2 ANXA4 FKBP5 TOMM40 CMC2 HSPG2 EIF3B VPS26A SELENBP1 CRYZ CYP2B6 DYNC1I2 PRMT5 ARG1 AHNAK UBE2I SF3A1 ESYT1 NPRL2 PAK1IP1 CNOT1 PEBP1 PALMD WDR5 CAMK2D CSN1S1 USP7 DDB2 DNAH14 SEC22B CPNE2 RPS14 AP2B1 EML2 JMY EIF3D SND1 LAMA5 USP47 YKT6 COL10A1 PHB2 EIF2A DSC1 HADHA EXOC1 NPTX1 TALDO1 UEVLD RPS19 SPI1 RPN1 CORO1C RBBP7 HSPD1 U2AF2 CARMIL1 PPA1 PCBD1 RPS2 SOD1 RPL8 TRIP10 RPL14 RAE1 MAB21L4 SPTAN1 BANF1 UTP15 SMU1 FLNA CTNNA1 UGT1A5 RPS9 PPIL2 CPNE3 RPS3A TBCC RPA1 LDHA LRP2 SCN3B XRCC6 PRDX6 TXN WDR45B COL14A1 KALRN IARS1 HMGA1 ARCN1 HACD3 TEAD1 SFXN1 HECTD1 DMD DTD1 CALML5 PA2G4 CCT4 TET2 SNRNP40 S100A6 HSPA2 HSD17B4 PWP1 COPG1 ZBTB3 DCD VAPA DDOST CDH23 PIK3C3 RBPJ BLVRA NUDCD1 SSRP1 CKAP5 ARHGDIA ASPM NUP214 LGALS7B TBL2
Column: 41594_2023_1201_MOESM8_ESM.xlsx-Sample_Sample_1-Unnamed_2

Paper: PMC11257981
